Gene lists read by software from the paper's tables and supplementary files (Rummagene). Names were converted to human gene symbols, whatever the organism studied; row order is not kept.

Genes (189): ABCB9 ACSF2 ACSS2 ACTL10 ACYP2 AFF4 AGAP3 ALDH3B1 AP3D1 ARF3 ARFGAP2 ARHGAP27 ARID5B ARL6IP4 ATF7 AXIN2 AXL AZU1 B3GAT3 BCKDHA BCL2 BCL2L11 BHLHE41 BNC2 BOLA1 C22orf23 CBFB CDK15 CEP89 CES2 CES3 CHD3 CHD4 CHRNB1 CIAO2B COASY COL1A1 COPS3 COPZ2 CRTC3 CRYGN CYB5D1 DDN DDX17 DDX23 DENND4A DLG1 DLG4 DOT1L DPEP1 DRC2 EHBP1L1 EI24 EIF2B2 EIF4A1 ELL ELMO3 EML3 EPDR1 ESPL1 EXOSC5 FAM3C FAR2 FBLIM1 FBLN5 FGF11 FHOD1 FOXC2 FOXL1 GDF15 GGT7 GSPT1 GSS H2AC21 HDAC5 HIC1 HNRNPUL1 HOXA13 HOXC4 HOXC6 HOXD8 INTS5 IQGAP1 JAG1 KANSL1 KCNIP2 MACF1 MACO1 MAPT MARK3 MICOS10 MKX MLH3 MLX MTA2 MTCL3 MTMR11 MTX1 MUC1 MXRA8 MYH9 NBL1 NECAB3 NEK4 NFATC1 NFE2L1 NINJ1 NR1H3 NYAP1 OSR2 PAPSS2 PDLIM5 PFDN5 PIAS4 PIEZO1 PILRA PILRB PKDCC PLEKHG4 PLEKHM1 POLR2A POLR2F PPP6R2 PPP6R3 PSMC3IP PTBP1 RAB11A RARG RBM6 RETREG3 RHCE RHPN2 ROM1 RSPO2 SBNO2 SCMH1 SCYL1 SENP2 SF3A2 SHBG SLC27A5 SLC35G6 SLC38A9 SLC44A4 SLC4A1 SLC4A2 SLC61A1 SLC9A5 SMAD3 SMG1 SMG6 SNX29 SOX6 SPG7 SPP1 SPTBN1 STAT5A STK3 SV2A TCF25 TGFB2 THBS3 TIMP2 TIMP3 TLE3 TLK2 TMBIM1 TMEM102 TMEM258 TMEM91 TNFRSF17 TNFSF12 TNPO1 TSPAN9 TUBG1 TUBG2 TUT1 UBE2L3 VGLL4 WDR86 WNT10B WNT7B ZBTB17 ZBTB2 ZBTB4 ZCWPW1 ZFP36L2 ZNF436 ZNF438
Column: mmc12.xlsx-Table_S11-Unnamed_2

Genes (218): ABCB9 ACSF2 ACSS2 ACTL10 ACYP2 AFF4 AGAP3 ALDH3B1 ALX3 AP2S1 AP3D1 ARF3 ARFGAP2 ARHGAP27 ARID5B ARL6IP4 ATF7 ATPAF2 AXIN2 AXL AZU1 B3GAT3 BCKDHA BCL2 BCL2L11 BHLHE41 BNC2 BOLA1 C22orf23 CALCOCO1 CBFB CDK15 CEP89 CES2 CES3 CHD3 CHD4 CHRNB1 CIAO2B COASY COL1A1 COL6A1 COPS3 COPZ2 CPSF7 CRTC3 CRYGN CYB5D1 DDN DDX17 DDX23 DENND4A DLG1 DLG4 DOT1L DPEP1 DRC2 EHBP1L1 EHD4 EI24 EIF2B2 EIF4A1 ELL ELMO3 EML3 EPDR1 ERN1 ESPL1 ETS2 EXOSC5 FAM3C FAR2 FBLIM1 FBLN5 FBXO11 FGF11 FHOD1 FOXC2 FOXL1 GDF15 GGT7 GSPT1 GSS H2AC21 HCRT HDAC5 HIC1 HNRNPUL1 HOXA13 HOXB8 HOXB9 HOXC4 HOXC6 HOXD8 INTS5 IQGAP1 JAG1 KANSL1 KCNIP2 MACF1 MACO1 MAPT MARK3 MICOS10 MKX MLH3 MLX MTA2 MTCL3 MTMR11 MTX1 MUC1 MXRA8 MYH9 NBL1 NECAB3 NEK4 NFATC1 NFE2L1 NINJ1 NR1H3 NYAP1 OSR2 PAPSS2 PDLIM5 PFDN5 PIAS4 PIEZO1 PILRA PILRB PKDCC PLEKHG4 PLEKHM1 POLR2A POLR2F PPP6R2 PPP6R3 PRKCH PSMC3IP PTBP1 PWWP2A RAB11A RARG RBM6 RBPJ RETREG3 RHCE RHPN2 ROM1 RSPO2 RUNX1 SBNO2 SCMH1 SCYL1 SDF2L1 SENP2 SF3A2 SGCA SHBG SIRAL2 SLC25A39 SLC27A5 SLC35G6 SLC38A9 SLC44A4 SLC4A1 SLC4A2 SLC61A1 SLC9A5 SMAD3 SMG1 SMG6 SNX29 SORT1 SOX6 SPG7 SPP1 SPTBN1 SSPN STAG3 STAT5A STK3 SV2A SYN3 TCF25 TGFB2 THBS3 TIMP2 TIMP3 TLE3 TLK2 TMBIM1 TMEM102 TMEM256 TMEM258 TMEM91 TNFRSF17 TNFSF12 TNPO1 TSPAN9 TUBG1 TUBG2 TUT1 TXNDC16 UBE2L3 VCAN VGLL4 WDR86 WNT10B WNT7B ZBTB17 ZBTB2 ZBTB4 ZCWPW1 ZEB1 ZFP36L2 ZNF436 ZNF438
Column: mmc13.xlsx-Table_S12-Table_S12_Summary_of_target_genes_with_known_bone-relevant_functions_or_potential_causal_regulatory_effect_for_osteoporosis_related_to_Figure_4E_and_Figure_S3B

Genes (34): AR CPEB1 DEAF1 E2F2 ELF5 ETS1 FOXA1 FOXC2 FOXD2 FOXG1 FOXJ1 FOXJ2 FOXO6 HOXC10 HOXD13 MEF2A MEF2D MTF1 NANOGP8 NFE2L3 NRF1 PAX5 REL SHOX2 SMAD4 SOX17 SOX9 TBP TCFL5 TF YY1 YY2 ZBTB7C ZFP42
Column: mmc14.xlsx-Table_S13-Unnamed_1; mmc16.xlsx-Table_S15-Table_S15_Summary_of_combined_weightiness_score_for_33_enriched_TFs_on_baaSNPs_and_their_involved_baaSNP-TF-gene_regulatory_pairs_related_to_Figure_4D-E

Genes (10): CPEB1 ETS1 FOXC2 FOXD2 HOXC10 MEF2A NFE2L3 SMAD4 SOX9 YY1
Column: mmc15.xlsx-Table_S14-Unnamed_2

Genes (173): ACAP1 AFF4 AGAP3 ALKAL2 AMPD3 AP3D1 ARF3 ATL1 ATP8B3 AXIN2 AXL AZU1 BEST1 BHLHE41 BNC2 BOLA1 C22orf23 CALCOCO1 CDK15 CEP89 CFB CHD3 CHD4 CHRNB1 COPS3 COPZ2 CRHR1 CRYGN CYB5D1 DDN DDX17 DDX23 DHRS13 DLG1 DOT1L DPEP1 DRC2 DST EBF1 EHD4 EIF3L EIF4A1 EIF6 ELL ELMO3 EPDR1 ERN1 ESPL1 FAAP24 FAM3C FAR2 FBLN1 FBXO11 FGF11 FKBP11 FLOT2 FOXC2 FOXL1 GADD45GIP1 GPC2 GPR137C H2AC20 H2AC21 HIC1 HNRNPUL1 HOXA13 HOXC4 HOXC6 HOXD8 HRH1 IQGAP1 JAG1 JSRP1 KANSL1 KCTD11 KDELR3 LGALS3BP LTB MACF1 MACO1 MAPT MARK3 MICOS10 MICOS10-NBL1 MKX MND1 MSRB3 MTMR11 MUC17 MYH9 MYRF NAA38 NBL1 NFATC1 NFE2L1 NLGN2 OAZ1 PAPSS2 PFDN5 PHF12 PIAS4 PICK1 PIEZO1 PILRA PILRB PIPOX PKDCC PLEKHJ1 POLR2F POLR3B PPP6R2 PPP6R3 PRKAG1 PVRIG PWWP2A RAD23A RARG RBM6 RHCE RHPN2 RND1 RND2 RUNX1 SBNO2 SCGB1A1 SCMH1 SCYL1 SF3A2 SLC25A39 SLC27A5 SLC35G6 SLC38A9 SLC44A4 SLC4A1 SLC4A2 SLC61A1 SLC6A6 SMG6 SMUG1 SORT1 SOX6 SPG7 SPPL2C SPRED2 SSPN STAG3 SV2A TCF3 TGFB2 TIMP2 TMBIM1 TMEM102 TMEM256 TMEM258 TNPO1 TRAPPC14 TSPAN9 TXNDC16 UBAP2 UBE2L3 UQCC1 VCAN VGLL4 WDR86 WNT10B WNT7B ZBTB17 ZBTB2 ZBTB4 ZCWPW1 ZEB1 ZFP36L2 ZNF438
Column: mmc16.xlsx-Table_S15-Unnamed_5

Paper: PMC10943593
